Gene lists read by software from the paper's tables and supplementary files (Rummagene). Names were converted to human gene symbols, whatever the organism studied; row order is not kept.

Genes (10): SUPT20H C5 C2 C6 C3 C9 C7 PLAC8 C12orf57 C4A
Column: 41467_2026_76235_MOESM1_ESM.pdf-24-Atom; 41467_2026_76235_MOESM1_ESM.pdf-25-Atom

Genes (7): C2 C7 PLAC8 C12orf57 SUPT20H C3 C9
Column: 41467_2026_76235_MOESM1_ESM.pdf-26-Atom_1

Genes (5): C12orf57 C4A C3 C5 C6
Column: 41467_2026_76235_MOESM1_ESM.pdf-27-C

Genes (6): C4A PLAC8 C2 SUPT20H C9 C3
Column: 41467_2026_76235_MOESM1_ESM.pdf-27-C_1

Paper: PMC13677720
